Paper: PMC7970012
Source: Rummagene, which extracts columns of genes from supplementary tables. Genes are given as human symbols even where the study used another organism, and not in the table's order.

Column: mmc1.docx-1-Gene
Caption: Multimedia component 1
Genes (5): GAPDH, IL10, MRC1, IL18, CD86
